Source: Rummagene, which extracts columns of genes from supplementary tables. Genes are given as human symbols even where the study used another organism, and not in the table's order.

Genes (46): STAT3, EP300, APOB, SELE, MT-ND6, MAOA, TGFB2, VEGFA, TGM3, PDE3A, TGFB1, TNF, ELANE, IGF1, FGFR1, FN1, UGT1A1, CCL2, TBXAS1, SOD2, RAF1, ALDH3A2, CALM2, MAPK14, LDLR, CDC42, CXCL8, PTGS2, F2, KIT, PTEN, NOS2, CDK4, TIMP1, CYP19A1, SHMT1, GP1BA, CCNA2, XIAP, MME, MTTP, ACHE, ZAP70, HRAS, ECE1, ADRB2
Column: 13020_2020_361_MOESM1_ESM.docx-2-Symbol
Caption: Based on the databases, **1**  Additional file 1: Figure S1. Biological process enrichment analysis for the overlapping targets of GATE on NS. Figure S2. Molecular function enrichment analysis for the overlapping targets of GATE on NS. Figure S3. Cell component enrichment analysis for the overlapping targets of GATE on NS. Figure S4. Full-length blots for Fig. 6f are presented and cropping lines are indicated in red color. Table S1. 1806 NS-related targets selected from Genecards, DisGeNET and OMIM databases. Table S2. 280 corresponding targets of GATE collected from PharmMapper, Stitch, SwissTargetPrediction and TCMSP database. Table S3. 92 overlapping targets of GATE against NS. Table S4. The data of GO (biological process) enrichment analysis of GATE candidate targets on NS treatment. Table S5. The data of GO (molecular function) enrichment analysis of GATE candidate targets on NS treatment. Table S6. The data of GO (cell component) enrichment analysis of GATE candidate targets on NS treatment. Table S7. The data of KEGG pathway enrichment analysis of GATE candidate targets on NS treatment. Table S8. Detailed information of the interactions among chemical components of GATE, NS, targets and pathways

Genes (45): TP53, APP, GH1, DHODH, REN, IGF1R, DNTT, BRAF, MDM2, KLK3, FOS, CHEK2, AKT1, HDAC8, HMGCR, PMS2, CALM1, HSD11B1, HSP90AA1, BAX, CYP3A4, BAP1, MMP9, HPRT1, APOA1, JUN, KDR, IL6, IL4, HDAC6, CDKN1A, GSTM1, CAT, INS, P4HB, EGFR, NOS3, IL2, ICAM1, HIF1A, CCL5, PRKACA, CFTR, CASP3, CDKN2A
Column: 13020_2020_361_MOESM1_ESM.docx-2-Symbol_1

Genes (76): ZAP70, SELE, ACHE, MAPK14, APOB, LDLR, CASP3, HDAC6, EP300, HDAC8, KLK3, IL2, P4HB, DNTT, IGF1, ICAM1, HIF1A, GP1BA, IL1B, FOS, PRKACA, CDC42, GH1, MMP9, ELANE, CCL2, XIAP, PTGS2, CDKN2A, CCL5, ALDH3A2, MDM2, SOD2, BRAF, PDE3A, IL4, PTEN, CXCL8, HSD11B1, CYP19A1, MAOA, APP, FGFR1, APOA1, KDR, CHEK2, TP53, NOS3, NOS2, TGFB2, IGF1R, INS, F2, TGFB1, TBXAS1, FN1, JUN, VEGFA, KIT, MTTP, BAX, MME, HRAS, TNF, EGFR, IL6, ADRB2, AKT1, HMGCR, CCNA2, CYP3A4, CDKN1A, CALM1, STAT3, HSP90AA1, UGT1A1
Column: 13020_2020_361_MOESM1_ESM.docx-7-Node1

Genes (76): XIAP, INS, APOA1, CDKN1A, TIMP1, IL2, VEGFA, EGFR, AKT1, CCL5, BAX, TBXAS1, CASP3, FOS, HDAC6, SHMT1, PTGS2, KDR, JUN, PDE3A, IGF1R, GSTM1, STAT3, TGFB1, CDK4, UGT1A1, SOD2, SELE, PMS2, HRAS, NOS2, TP53, CHEK2, MAOA, IL1B, TGFB2, IGF1, TNF, CALM1, MMP9, EP300, APOB, HSD11B1, KLK3, IL4, RAF1, PRKACA, ICAM1, CFTR, CCL2, BRAF, HMGCR, APP, REN, MAPK14, CAT, HIF1A, FGFR1, HSP90AA1, DNTT, P4HB, CDKN2A, CXCL8, ADRB2, MDM2, PTEN, CCNA2, CALM2, GH1, FN1, F2, NOS3, KIT, IL6, CDC42, CYP3A4
Column: 13020_2020_361_MOESM1_ESM.docx-7-Node2

Genes (92): ALDH3A2, CASP3, IGF1R, HMGCR, REN, SOD2, CXCL8, ADRB2, IL2, CDC42, DHODH, GSTM1, IL6, PTGS2, MTTP, TGM3, APP, ACHE, MMP9, HIF1A, TGFB1, BRAF, ICAM1, APOB, BAX, ECE1, CDKN2A, KIT, CDK4, VEGFA, PTEN, HDAC8, ZAP70, FOS, HDAC6, CFTR, FGFR1, GH1, TGFB2, HSP90AA1, IL4, NOS2, MME, MT-ND6, KLK3, INS, XIAP, HSD11B1, CHEK2, NOS3, CYP3A4, EP300, IGF1, RAF1, APOA1, TIMP1, P4HB, JUN, CDKN1A, STAT3, PRKACA, TNF, FN1, EGFR, LDLR, BAP1, CALM2, CALM1, MDM2, CAT, CCL5, SELE, AKT1, SHMT1, F2, CCNA2, HRAS, UGT1A1, TBXAS1, HPRT1, MAOA, MAPK14, DNTT, CCL2, PDE3A, PMS2, IL1B, CYP19A1, ELANE, TP53, KDR, GP1BA
Column: 13020_2020_361_MOESM1_ESM.docx-7-Node1_1

Genes (77): APOA1, CDC42, CDK4, HPRT1, XIAP, CASP3, IGF1, NOS2, GP1BA, ZAP70, CHEK2, UGT1A1, RAF1, MT-ND6, GH1, TGFB2, HDAC8, MDM2, HSD11B1, F2, PTEN, ICAM1, KIT, IL2, CCNA2, BRAF, JUN, TIMP1, HDAC6, APOB, GSTM1, BAP1, EP300, CYP19A1, CCL2, CCL5, AKT1, APP, NOS3, SELE, ALDH3A2, ELANE, CDKN2A, TGFB1, CFTR, TGM3, MME, HRAS, IGF1R, CAT, SOD2, IL6, MMP9, FGFR1, KLK3, INS, ECE1, P4HB, IL1B, PMS2, KDR, DHODH, FN1, CALM2, HMGCR, LDLR, CXCL8, ACHE, CYP3A4, IL4, HIF1A, STAT3, DNTT, REN, CALM1, TP53, MTTP
Column: 13020_2020_361_MOESM1_ESM.docx-7-Node2_1

Paper: PMC7395350
